Paper: PMC7184624
Source: Rummagene, which extracts columns of genes from supplementary tables. Genes are given as human symbols even where the study used another organism, and not in the table's order.

Column: 41419_2020_2496_MOESM3_ESM.xlsx-Sheet1-Gene_name
Caption: proteins (DEPs) were filtered out with 493 proteins upregulated and 349 proteins downregulated (Table **S2**)  Table S2
Genes (451): RUFY1, ABHD5, FERMT3, ABCB6, TPM4, DNPEP, OMD, APEH, MAP1S, ATRN, CD14, CCT6A, SEC13, AHCY, PDIA4, TPT1, ASPN, AZGP1, SERPINF1, PON1, TXNL1, RACK1, MGST1, CHP1, TPP1, PSMD3, APOC3, CUL2, REEP5, GANAB, ARCN1, FCSK, SNX3, ACTN4, PCNA, FLOT1, OLFM4, ECH1, ALDOC, FLNA, KLKB1, KNG1, ACLY, DECR1, HADHB, COPG1, RGS11, MOGS, SAA1, DPP4, PECAM1, ACSL4, MYO1D, LAMB1, TBXAS1, F13B, CISD2, THY1, TMX1, PIGT, LCN2, HK3, HACL2, EPB42, DOCK2, EEF2, CNN2, CTBP1, DHX15, USO1, PSMD7, GBF1, CAPZB, CUL3, PEPD, IGK, B3GALT4, PGK1, RETN, MYLK, CSE1L, PDIA6, AP2A2, MYO1G, MT-CO2, IPO7, ABCD3, PRDX4, GFPT1, PRELP, PROS1, EXOC3, HK1, APMAP, RO60, GALK1, GREM1, GSTP1, CILP, SERPINA3, STT3B, RASA3, LMAN2, AMBP, AIFM2, HLA-F, COPB1, MYH11, ELMO2, ETFA, FLNB, PIGR, NRP1, PSMD6, AP2A1, TKT, RAB32, PML, NCLN, ILF2, ITIH4, CFB, SEC63, ANXA11, DCTN1, APOC1, PRTN3, RRBP1, CAPG, TYRP1, TPP2, CTR9, ILK, MXRA8, ARF4, AHSG, COPG2, DDAH2, RHOG, CALD1, ARF6, ANXA3, TMED7, RTN3, PLEC, APOM, FCN3, SCRIB, CSPG4, C1QC, ATP5PO, DHRS7, IGF2R, ARMC8, CRYAB, PRKDC, PLAT, EHD2, AMPD3, FSCN1, DDB1, THEM6, BASP1, ACBD3, ETFB, TUFM, COPS8, PRG4, ARL6IP5, JAK1, CKAP4, UGDH, CD44, PLIN4, ANO10, RFTN1, SEC62, ENPP1, HADHA, FMO3, MCM4, APOE, MRC2, MGLL, NPM1, PLIN3, DERA, CPNE3, PGM1, MCCC1, DCN, AGPS, CD209, MYO5A, POSTN, TNPO1, LDHA, HYOU1, TBCD, ANK1, ACTA1, TECR, ALDH2, VWF, LBP, USP9X, CD5L, THRB, RPN1, PLTP, NUCB2, GPD2, OAS2, AP2B1, SULT1A1, LUM, SRSF1, PPIA, MYO1B, PARK7, HEXA, ARL2, SUN2, CD55, PRDX3, CNDP2, PRRC1, RAB1B, SPAG1, PDIA3, TPM1, VCAM1, A1BG, DDOST, CPNE2, C1S, BANF1, NOP58, PROZ, RAD50, ALDOA, ZZEF1, MYDGF, RTN4, NCAM1, PPIB, COMP, FLOT2, RDH11, VCAN, LBR, SFXN3, MTA2, SNX17, DCXR, SGTA, CYP21A2, ARPC4, MCM7, MCM6, CAP1, GAK, PGS1, APOH, ARPC2, BLMH, PIMREG, MAEA, F13A1, APOL1, LPA, FCN2, COPE, ANXA2, PDS5A, MYO1C, ELOC, RAB10, RAC2, FMOD, FN1, BPI, P4HA1, AGL, SPCS3, SACM1L, FBN1, CD36, UQCRC1, ANXA7, AEBP1, TFRC, CLIC1, HBD, MX1, EIF3E, SRPRB, PRG3, POLR2C, PLIN1, RAB3D, SNTB2, PGAM1, ACTN1, OAT, DHX9, MSH2, SPTBN1, C4BPA, APOC4, APOA2, GPC4, SFPQ, RPN2, FHOD1, CPT1A, GMFG, GRB2, GLIPR2, AP1B1, TAP1, MFGE8, CTSG, EEF1A1, CHAD, HTRA1, EEF1D, PSMD2, ERVMER34-1, C2, RCN3, APOA4, NNMT, VAT1, POLR2L, DCTN2, RRAGA, ACSL1, KHSRP, PLIN2, CUL1, AP2M1, NCEH1, SERPINF2, THBS2, PHGDH, NOMO1, PEBP1, SRP68, MCAT, CMC2, RPL14, ANXA5, PTX3, C1R, MYH10, SCLY, WDR1, EEF1G, MYO1F, ANXA1, EFEMP1, APOD, PSMD1, SRP72, MLEC, LRP1, MGAT1, PREX1, ATM, FCN1, CRKL, LAMC1, DPYD, CD109, MRS2, PRDX2, MX2, ASAH1, PCBP1, SLC25A6, DRG2, PSME3, VAV2, DPM1, BCAP31, GNA13, ALG2, GGT5, PSMD9, ERP29, TLN1, NID1, SERPINA1, ASPH, CBR1, DCTN4, HSPB1, ERP44, EIF2A, MYOF, ISYNA1, PYGL, UBA1, STT3A, XRCC5, GYS1, C4BPB, WDR26, P4HB, CYB5A, EMC1, ADH1B, ITIH1, LMAN1, HRG, GNAI1, ADA, PCCB, STOM, XPNPEP1, ECM1, CCAR2, MMP9, STX4, ITIH2, LAMA4, HM13, PRDX1, FAS, MYL6, EDIL3, ACACB, SAA4, C1QB, CALR, COMT, HERC1, PRG2, PABPC1, SRPX2, RAB7A, DBNL, NUDT21, F11R, TMED9, MYH9, LMNA, MAP1B, COPB2, ANXA4
